Paper: PMC8789099
Source: Rummagene, which extracts columns of genes from supplementary tables. Genes are given as human symbols even where the study used another organism, and not in the table's order.

Column: JEM_20211777_TableS5.xlsx-published_signatures-naïve_CD4
Caption: of the CD4 T and CD8 T subsets, marker-gene signatures collected from published datasets (**Table S5**)  shows the reference gene signature list  Click here for additional data file
Genes (17): MYC, MT-ND2, PLAC8, LEF1, FOXP1, TCF7, LDHB, TRABD2A, NOSIP, FHIT, TXNIP, EIF3E, NOP53, SELL, CCR7, IL7R, ACTN1

Column: JEM_20211777_TableS5.xlsx-published_signatures-naïve_CD4_1
Caption: of the CD4 T and CD8 T subsets, marker-gene signatures collected from published datasets (**Table S5**)  shows the reference gene signature list  Click here for additional data file
Genes (9): IGF1R, LEF1, LDHB, CA6, LTB, IL7R, TCF7, SELL, CCR7

Column: JEM_20211777_TableS5.xlsx-published_signatures-CD4_NAÏVE
Caption: of the CD4 T and CD8 T subsets, marker-gene signatures collected from published datasets (**Table S5**)  shows the reference gene signature list  Click here for additional data file
Genes (23): GIMAP1-GIMAP5, RIPOR2, RASGRP2, LEF1, TLE5, SELL, GIMAP7, C1orf162, SATB1, CCR7, ABLIM1, NOSIP, TCF7, LDLRAP1, TRABD2A, PLAC8, MYC, ACTN1, ADD3, PDK1, TXK, MAL, GIMAP5

Column: JEM_20211777_TableS5.xlsx-published_signatures-CD8_c01_LEF1
Caption: of the CD4 T and CD8 T subsets, marker-gene signatures collected from published datasets (**Table S5**)  shows the reference gene signature list  Click here for additional data file
Genes (12): CD27, LEF1, IL7R, OXNAD1, MAL, S1PR1, CD28, LTB, CAMK4, NELL2, CCR7, SELL

Column: JEM_20211777_TableS5.xlsx-published_signatures-naïve_CD8
Caption: of the CD4 T and CD8 T subsets, marker-gene signatures collected from published datasets (**Table S5**)  shows the reference gene signature list  Click here for additional data file
Genes (22): DONSON, LEF1, NPM1, LRRN3, CCR7, ACTN1, NELL2, CD8B, APBA2, MT-ND2, MYC, EIF3E, TCF7, AIF1, MT-ND4, EEF1B2, NUCB2, SELL, PLAC8, UBA52, NOP53, TRABD2A

Column: JEM_20211777_TableS5.xlsx-published_signatures-Naïve_CD8
Caption: of the CD4 T and CD8 T subsets, marker-gene signatures collected from published datasets (**Table S5**)  shows the reference gene signature list  Click here for additional data file
Genes (18): PLAC8, LEF1, MYC, TRABD2A, CD8B, NELL2, ABLIM1, ACTN1, CD55, NUCB2, TCF7, SELL, TXK, NOSIP, LDLRAP1, SATB1, CCR7, CA6

Column: JEM_20211777_TableS5.xlsx-published_signatures-Central_memory_CD4
Caption: of the CD4 T and CD8 T subsets, marker-gene signatures collected from published datasets (**Table S5**)  shows the reference gene signature list  Click here for additional data file
Genes (17): LIMS1, LTB, GSTK1, TRADD, AQP3, TIMP1, FLT3LG, USP10, MAL, IL7R, FXYD5, NPDC1, CISH, EEF1A1, CTSH, GPR25, CORO1B

Column: JEM_20211777_TableS5.xlsx-published_signatures-T_CM
Caption: of the CD4 T and CD8 T subsets, marker-gene signatures collected from published datasets (**Table S5**)  shows the reference gene signature list  Click here for additional data file
Genes (23): VIM, COTL1, GSTK1, CXCR4, TIMP1, CRIP1, GLIPR1, S100A4, IL32, S100A10, ITGB1, SORL1, S100A6, SEC61B, MYO1F, PASK, PLP2, RPS26, TRADD, ANXA1, GPR183, S100A11, ANXA2

Column: JEM_20211777_TableS5.xlsx-published_signatures-CD8_Trm
Caption: of the CD4 T and CD8 T subsets, marker-gene signatures collected from published datasets (**Table S5**)  shows the reference gene signature list  Click here for additional data file
Genes (22): ID2, ANKRD28, CSRNP1, OSTF1, TENT5C, FOSB, MYADM, PTGER4, YPEL5, RASGEF1B, MCL1, JAML, CAPG, PFKFB3, TNFAIP3, BTG2, PER1, STAT4, CREM, PPP1R15A, EGR1, XCL1

Column: JEM_20211777_TableS5.xlsx-published_signatures-CD8_Trm_1
Caption: of the CD4 T and CD8 T subsets, marker-gene signatures collected from published datasets (**Table S5**)  shows the reference gene signature list  Click here for additional data file
Genes (26): GNLY, RUNX3, APOBEC3G, GZMA, HOPX, ITGA1, CD2, GZMK, CCL5, HSPA1A, TMSB4X, CXCR4, GZMB, CD8B, ATP5F1E, CD52, CCL4, CD96, ZNF683, CLIC3, RGS1, ITM2C, GALNT2, NKG7, CD8A, CKLF

Column: JEM_20211777_TableS5.xlsx-published_signatures-Temra
Caption: of the CD4 T and CD8 T subsets, marker-gene signatures collected from published datasets (**Table S5**)  shows the reference gene signature list  Click here for additional data file
Genes (32): NKG7, TGFBR3, PLEK, KLRG1, SAMD3, GNLY, TARP, FLNA, CX3CR1, S1PR1, PATL2, CTSW, FCRL6, S1PR5, FGFBP2, ADRB2, HOPX, CD300A, C12orf75, SYNE1, TXNIP, A2M, MYO1F, ADGRG1, PZP, LITAF, GZMH, AHNAK, PTPN4, PRF1, CCND3, PXN

Column: JEM_20211777_TableS5.xlsx-published_signatures-CD8_EM
Caption: of the CD4 T and CD8 T subsets, marker-gene signatures collected from published datasets (**Table S5**)  shows the reference gene signature list  Click here for additional data file
Genes (19): DNAJA1, CEMIP2, KPNA2, TUBA4A, RGCC, RNF19A, SKIL, SLC38A2, STK16, CXCR4, GZMK, PDE4B, JMJD6, DUSP2, NAA50, CCSER2, RALGAPA1, RUNX3, DNAJB1

Column: JEM_20211777_TableS5.xlsx-published_signatures-CD8_Teff
Caption: of the CD4 T and CD8 T subsets, marker-gene signatures collected from published datasets (**Table S5**)  shows the reference gene signature list  Click here for additional data file
Genes (31): EFHD2, PRSS23, ZEB2, GZMM, CX3CR1, GZMB, GZMH, MYO1F, PRF1, ITGB2, KLRD1, FLNA, CD8A, FCGR3A, FGR, PLEK, NKG7, LITAF, S1PR5, SPON2, CCL5, FCRL6, KLRG1, ADGRG1, FGFBP2, GNLY, TTC38, CTSW, CST7, CD8B, ASCL2

Column: JEM_20211777_TableS5.xlsx-published_signatures-Temra_1
Caption: of the CD4 T and CD8 T subsets, marker-gene signatures collected from published datasets (**Table S5**)  shows the reference gene signature list  Click here for additional data file
Genes (37): APOBEC3G, LYAR, GZMK, CD2, SH3BGRL3, FGFBP2, CLIC1, GZMM, MYO1F, CCL5, CTSC, YWHAQ, ADRB2, IL32, C1orf21, HLA-C, ITM2C, S100A4, PLEK, CCL4, CHST12, SAMD3, C12orf75, HOPX, HCST, GNLY, NKG7, PRF1, CTSW, CST7, HLA-DPB1, ID2, LGALS1, GZMA, GZMH, CD99, KLRG1

Column: JEM_20211777_TableS5.xlsx-published_signatures-CD8_Teff_emra
Caption: of the CD4 T and CD8 T subsets, marker-gene signatures collected from published datasets (**Table S5**)  shows the reference gene signature list  Click here for additional data file
Genes (32): CCL3, RBPJ, ITM2C, CXCL13, HAVCR2, CCL4, TNIP3, IFNG, TNFSF4, LAG3, FASLG, HLA-DRB5, OASL, ZNF683, HLA-DRA, PDCD1, HLA-DRB1, CRTAM, APOBEC3G, APOBEC3C, DUSP4, HLA-DQB1, ITGAE, LYST, CCL4L1, VCAM1, HLA-DPA1, CXCR6, HLA-DQA1, CD8A, GZMA, GZMB

Column: JEM_20211777_TableS5.xlsx-published_signatures-Treg
Caption: of the CD4 T and CD8 T subsets, marker-gene signatures collected from published datasets (**Table S5**)  shows the reference gene signature list  Click here for additional data file
Genes (9): IL2RA, TNFRSF4, CTLA4, FOXP3, TNFRSF9, TNFRSF18, IL2RB, IKZF2, TNFRSF1B

Column: JEM_20211777_TableS5.xlsx-published_signatures-Treg_1
Caption: of the CD4 T and CD8 T subsets, marker-gene signatures collected from published datasets (**Table S5**)  shows the reference gene signature list  Click here for additional data file
Genes (23): ZGPAT, CSGALNACT1, TRAF3IP3, CASP8, RCSD1, TTN, SNX20, SHMT2, SELPLG, CCM2, SAMHD1, HAPLN3, RNF214, THEM4, RASA3, TLDC2, LIME1, TMEM63A, FCMR, IL10RA, EPB41, STK38, S1PR4

Column: JEM_20211777_TableS5.xlsx-published_signatures-CD4_c12_FOXP3
Caption: of the CD4 T and CD8 T subsets, marker-gene signatures collected from published datasets (**Table S5**)  shows the reference gene signature list  Click here for additional data file
Genes (7): LTB, CD52, FOXP3, RTKN2, IKZF2, LCK, LDHB

Column: JEM_20211777_TableS5.xlsx-published_signatures-CD4_c05_FOS
Caption: of the CD4 T and CD8 T subsets, marker-gene signatures collected from published datasets (**Table S5**)  shows the reference gene signature list  Click here for additional data file
Genes (7): CD69, TMIGD2, JUN, FOS, BTG1, JUNB, AIF1

Column: JEM_20211777_TableS5.xlsx-published_signatures-Stress_T
Caption: of the CD4 T and CD8 T subsets, marker-gene signatures collected from published datasets (**Table S5**)  shows the reference gene signature list  Click here for additional data file
Genes (28): FOS, HSP90AB1, EGR1, FOSB, HSPH1, SLC2A3, SOCS3, HSPB1, HSP90B1, BAG3, UBC, ZFP36L1, CALU, JUN, JUNB, RGS2, HSPA1B, HSPA1A, DUSP1, ZFP36, ZFAND2A, HSP90AA1, NFKBIA, IER2, NFKBIZ, DNAJB1, HSPA6, HIF1A

Column: JEM_20211777_TableS9.xlsx-Differentially_expressed_genes-Differentially_expressed_genes_in_PF_CD4_C09_versus_other_CD4_T_cells
Caption: specifically expressed in PF CD4_C09 compared with other CD4 cells (Fig. 5 A and **Table S9**)  shows the gene expression characterization associated with PF-infiltrating T subsets  Click here for additional data file
Genes (144): KLRG1, EEF1B2, STAT1, COTL1, HLA-DRB1, ITM2C, CD7, CD74, S100B, RCAN3, IL7R, FXYD7, TYROBP, IFNG, RBPJ, HLA-DPA1, CST7, SLA2, BHLHE40, MAP3K8, CLU, CCR7, IL18RAP, MAL, DDX3Y, CCL3L1, GZMK, BEX2, AQP3, PRF1, PPP1CA, PLAAT4, SYTL3, YWHAQ, TSHZ2, PLEK, PDE4B, RNF19A, EEF1A1, DUSP4, IDH2, ACTN4, JUNB, ACTB, KLRB1, H2AX, CTSW, DKK3, CCL5, CD8A, FOSB, FOS, LCP1, FXYD5, NABP1, HLA-DRB5, TPI1, CD8B, HLA-DRA, TXK, C12orf57, S100A6, LGALS3, PFN1, MYO1F, ALOX5AP, NR4A2, ITGB1, AUTS2, LYAR, TIMP1, HLA-DQB1, CXCR6, DUSP2, CREM, ZEB2, CD52, LGALS1, CLDND1, SMDT1, JUN, FOXP1, PPP1R15A, LEF1, JPT1, CTSH, XAF1, PPP1R16B, GAPDH, AOAH, FGFBP2, PLP2, ZFP36, CEBPD, SH3BGRL3, PDGFA, GADD45B, SMCHD1, ITM2A, CCL4, FHIP2A, NOSIP, GZMA, GZMH, PLCG2, CD82, CXCR3, LAIR2, STOM, ANXA5, CMC1, GPR183, IRF1, BEX3, GZMB, LAG3, IL32, S100A4, CRIP2, NKG7, SELL, TCF7, PLAC8, SPINT2, PIK3R1, SYTL2, GBP1, HLA-DPB1, GNLY, ID2, CLIC1, AIF1, GBP5, IER2, CTSC, SESN3, DUSP1, EML4, PIK3IP1, FYN, HOPX, CPNE7, RGS1, KLF6

Column: JEM_20211777_TableS4.xlsx-subset_marker_list-Gene
Caption: in the cycling signature gene expression (MKI67; Fig. 1 E; Fig. S2, A–C; and **Table S4**)  shows the marker genes of all subsets identified by scRNA-seq  Click here for additional data file
Genes (1615): POLR2L, SPRY2, EFHD2, TMIGD2, ZEB2, MZT2B, JAML, CD44, ECH1, GNG2, EIF3I, ARMH1, CEP15, FEN1, KLF2, PLP2, A1BG, SDCBP, ZBTB7A, RNASEH2A, MAP3K1, FOXP3, KIF23, WARS1, YWHAE, STOM, AGTRAP, TPST2, SRRM2, NOP10, PDIA6, CCDC69, DNAJC8, DDX17, DOCK10, GSDMD, CYRIB, ATF7IP, CKAP2, NCOR2, ANXA2, PRKCB, CDC25B, ZYX, XRN1, SLC15A4, DDX6, TMPO, SRSF9, B4GALT1, HMGN2, TIGIT, RGS1, NCAPD2, LTB, TBC1D4, CPNE7, GLRX3, HMMR, OPTN, ATG2A, NRROS, DHRS7, SEM1, CD3D, CASP1, S100A4, PSME2, SSBP4, COPS3, SPTBN1, TRAPPC1, NABP1, CCNF, GTF3C1, IL7R, JUND, SERTAD1, ETFB, TGFB1, ANKRD36, MSN, TMEM14C, CLSPN, SYNE1, LTBP4, RIN3, LMAN2, ANKRD36C, AKR1C3, GSN, NR4A2, USHBP1, BUB1, GNLY, CD160, AOAH, RUNX3, RRM2, HJURP, CCDC57, TBXAS1, AP3M2, P4HB, PA2G4, GBP4, CDKN2D, ID2, MCM4, GDI2, ITCH, BACH2, ADA, TMEM243, TSPYL2, TMOD3, LDHA, CTNNAL1, TC2N, PDIA3, LAGE3, UBXN11, LGALS1, ARHGAP9, VDAC3, PPP1R12A, SETD2, RNASEH2C, AURKB, HINT2, PPP2R2B, SMC1A, ETFA, EIF4EBP1, KIF14, TAP1, ATP8A1, CTSH, SSR3, FBXW5, CHCHD2, PSMD8, PSMB9, ZBTB16, MAP4K5, PKMYT1, HIPK2, CKS2, SYNGR1, ST13, LRBA, KDM7A, RBM38, THEM4, LYST, UCP2, CISD3, SEC11C, CDK2AP2, ADGRG3, UHRF1, SAMHD1, MMP23B, MYOM2, CDT1, SYTL2, ARL4C, CCR7, PALLD, CEBPD, BHLHE40, DNAJC1, RSL1D1, TOX, CENPN, P2RY8, PTMS, SSBP3, ITK, CSTB, TUBA1A, NDUFA12, ICAM1, RAP1B, EIF2AK2, KLRC2, VPS37B, TOPBP1, SH2D2A, H2BC9, ARPC5L, INPP4B, NMI, CCL4, SLFN12L, PCM1, PSMC3, CD8A, PHTF2, IKZF1, ARID5A, CDKN3, HSBP1L1, MYO1G, COTL1, NAP1L1, GLRX5, RNF130, BOLA3, LGALS3, NDUFA6, CMPK1, ZNF683, EEIG1, DDX3X, CENPM, SMC2, SRGN, CMC2, EIF3E, GPRIN3, OFD1, UBE2T, ZAP70, TSEN54, BRD7, RASA3, CALR, ITGAM, CENPH, MVD, EGR1, PRP4K, CORO7, CARD16, IFNG, MTPN, NDC80, DUSP1, CD247, ERBIN, YWHAB, LILRB1, ACAP2, HMGB3, NDUFS6, MCM5, DHFR, GNPTAB, GMNN, PLAC8, PLIN2, SGO2, RABGAP1L, PARK7, TUBB4B, CDKN2A, CPT1A, AQP3, NCOA1, PTPRC, PDLIM1, SAE1, SEC13, ATP5F1C, H3C10, SNRPE, ANP32E, HP1BP3, VRK1, S100A10, UHMK1, CD164, PTPN4, ATF7IP2, DEPDC1B, SRP9, IFI6, MRPL10, APOBEC3H, MGAT4A, TSPAN32, BZW1, PMVK, AUTS2, G3BP2, IFITM3, NBPF14, CHAF1A, VPS13C, NDUFA2, MXD3, MTFR2, RAN, RIF1, RBPJ, EMP3, RPAP2, GDE1, EPS15, CD96, PSME1, CENPP, ACOT7, NUCB2, CDK4, GAS7, VAMP8, KDM2A, KIR2DL3, BIN2, BIRC6, NR4A1, FKBP5, S1PR4, MAP3K8, LGALS3BP, DNAJC15, BCL2L12, TXN, CD82, UBALD2, LBR, ITSN2, CD63, IER2, DKK3, PRKACB, HSPA5, ZBTB38, PPP1R18, LCK, ADGRE5, MAP1LC3B, GSAP, PSMA7, ANLN, TUBA1C, CHLSN, NAP1L4, PMAIP1, KIF11, EPSTI1, THOC3, GZMM, SNRPG, TENT5C, RGS9, CAPZB, RAB24, ELOC, CXCR6, NCAPH, CALM2, CCNB1, DCPS, HIKESHI, SCML1, MPDU1, RAD51C, MMADHC, NFATC3, MYCBP, COX6B1, DNMT1, XCL1, ACTR3, IL10RA, SLC30A1, NCR1, SNX10, ADAM10, RAD21, PFDN6, PER1, MCM2, NDUFB2, TPX2, MRPS6, ATAD5, RAD51AP1, TTC3, SH2D1B, KLF3, ORAI2, UBR7, NDUFB1, CST7, HLA-DMA, KLF6, SLA2, CDC14A, FLOT1, CACYBP, CHST2, GZMB, PPP3CC, POMP, H2AC14, PPIB, POC1A, IL16, NUDT1, PDK1, SLFN5, IL18, DCTPP1, TTC39C, TPRKB, PTPN12, IFT25, SNRNP200, CMC1, SKAP1, DUT, KIF2C, PRDX1, UTS2, NLRC3, TMBIM6, SPN, RTKN2, CXCR3, H2AC13, MAD2L2, CKLF, TLN1, ZFP36L1, TANK, SQOR, CLTA, PLK1, LIME1, PCLAF, LYAR, CLIC1, FOXP1, UQCC2, SPC24, ALKBH7, PTPN7, ACAT2, FKBP3, BRK1, ZNF367, LSM5, S100B, GPR65, PXMP2, SRSF3, FHIP2A, RBBP8, COX6A1, GIMAP4, USP34, PTBP3, GNA15, SERPINB1, ZDHHC12, LAT2, KLRD1, MOB1A, SEPTIN9, SSNA1, VASP, DTYMK, IFI27L2, SETX, ENC1, SIPA1, KIR3DL1, SUB1, PCED1B, ZNHIT1, IKZF3, HCFC1R1, MCM7, PTGDR, GBP5, TUBA4A, KIF15, NICOL1, ZNF22, DDX3Y, SLBP, INPP4A, TSTD1, RTN3, UBR2, PLEK, DNAJA1, STAM, ZC3H12A, SLC25A39, PPP1CA, CARD19, SPPL2A, CDCA5, SRI, ARPC1B, PIK3R1, RECQL, HMGA1, TTN, HOXA10, BIRC3, CLEC2B, TIMM10, HLA-DRA, PITPNC1, SKA1, UQCR10, CDCA3, PSMB8, PDCD5, PSMA1, SLC9A9, RBX1, YARS1, RHBDD2, IGFBP7, CENPX, NMU, POLR2E, G6PD, CA5B, DNAJC9, CDC6, DRAP1, CHD9, TACC3, ZFP36, ABI3, CAPN2, ATP5PF, ASCL2, CCL3, HLA-F, STMN1, PTGER2, CRIP2, RHOA, TADA3, DOK2, MTHFD2, SMCHD1, AURKAIP1, GK5, GNB2, PHF3, LMO4, NUCKS1, C12orf75, SLC2A3, PPM1G, NKTR, LMNB1, BTG2, PPP4C, CTSC, REL, ROCK1, KIF4A, WDR83OS, MAD2L1, HAPLN3, WIPF1, TUBA1B, TRAF5, S100A11, PPP2R5C, UQCRC1, INPP5D, PGGHG, UBE2L6, EPB41, APBB1IP, ABCB1, PXN, PDCD1, DENND3, TMEM160, TXNL4A, CITED2, SESN3, TBCB, JPT1, MAPRE2, SNN, MAPK1, LAG3, PNP, MCM6, YWHAQ, EIF4A3, NCR3, SNRPF, B3GNT7, SOCS1, ATP5MF, NUDT21, ADRB2, COPE, HLA-DQA1, EVL, PCNA, SPON2, CERK, MAST3, LDHB, H1-10, CCR6, BANF1, HERPUD1, OSTF1, PIM1, ARHGAP29, CYB561D2, MARCKSL1, LITAF, CHMP2A, CD244, COMMD4, ITGA6, KIR2DL1, CKS1B, THEMIS2, NFKBIZ, IFNGR1, SNRPD1, FERMT3, MEA1, YBX3, GPR174, ASF1B, CCT6A, LCP1, SAC3D1, HOPX, PLEKHA2, SNRNP25, CD74, H4C6, COX5A, NDUFB9, TPM3, MCOLN2, MZT1, SKIL, GTF3C6, PSMA6, H2AC12, CDK1, CENPK, DEK, OGA, HMGN3, MAZ, FLT3LG, ADAM19, MYLIP, PTS, LYN, COPZ1, ATG3, BIRC5, CORO1A, PYHIN1, DDX21, TALDO1, GLIPR1, HAVCR2, H2AC17, ATM, ACTN1, SUN2, GUSB, GPR183, SFT2D2, EEF1G, OAZ1, FOXM1, DDIT4, RBBP4, TBX21, NCAPD3, SAMSN1, CAMK4, ECT2, RNASEH2B, FAM13A, TYMP, BUB3, STIL, RAB29, ZNF154, CMTM8, PELI1, TRADD, GRAMD1B, CCL5, STOML2, ETV6, RORA, ARHGAP30, VCL, ANAPC15, CENPF, RASSF1, ARHGAP15, INCENP, KLRC1, ARPC5, YIF1B, RNF166, MIB2, LAIR2, CDC45, FKBP1A, METRNL, ARL4A, FAS, CCDC34, ISG15, MIDN, ASPM, LMNB2, SRPK2, POLQ, RCAN3, ITGB2, SLAMF1, TYMS, NAPA, VDAC1, PRDX5, TNF, GMFG, HDGF, USP28, ABLIM1, RALY, RFC4, AKNA, ZWINT, MIEN1, RASAL3, IMPDH2, HERC1, CALM3, SETD7, ABRACL, FGFBP2, IL6ST, UBE2S, UBB, CX3CR1, COX6C, WHAMM, KNL1, TMEM123, PIK3IP1, RTRAF, HMGN1, DCTN3, PPP1R16B, FAM53B, CTSW, ANP32B, NKG7, NDUFB3, NMNAT3, HSPA8, APOL6, SCP2, RGS10, IRF1, PNISR, TAGLN2, ADGRG1, SH3KBP1, FIBP, PRKX, KIF22, STARD3NL, MTCH2, LAMP1, CAP1, MCL1, BAZ2B, H4C3, CATSPER1, CDCA2, PTP4A2, MRPL54, ALOX5AP, RAB37, RAP2B, ARL6IP5, KCNAB2, PHGDH, SLFN13, ELF1, ZFYVE28, TNFRSF4, ACAA2, H2AC21, IL18RAP, UTRN, FAM107B, DECR1, NBPF19, NRM, MPG, RAPGEF6, TRERF1, CDC20, GNAL, LBH, ANXA6, MAP4K1, TES, LRR1, SUPT16H, PPP1R15A, SELPLG, DIP2A, RPN2, CNOT6L, CD2, MMP25, NONO, DDX39A, TMX4, TOB1, EIF3G, RABL6, CCT5, UBE2L3, MAP4, NOSIP, BCL3, FURIN, TNFRSF25, POLR2G, AHNAK, ESYT1, YEATS4, TSHZ2, RNF19A, SDF2L1, TMEM167A, ADAM8, RRM1, HNRNPA2B1, FHIT, CENPU, PRF1, FOS, ANP32A, CCL4L2, MRPL28, GLIPR2, SYK, HNRNPA3, HAUS1, USP15, SEC61B, CDCA4, STAG3, CYB561, MBD2, SMCO4, E2F8, MYO6, GCC2, PSMB3, SLC4A10, LEF1, JAK1, TNFSF10, NME2, ATP6V0C, CST3, TOX2, UBE2A, FAM177A1, COX20, CHST12, TNFRSF1B, UPP1, SLAMF7, SLC16A3, HNRNPLL, TYROBP, RBM8A, GLRX, ITM2C, CD38, PCMT1, PLSCR1, CAPG, IDS, TWF2, HPGD, DEGS1, EZH2, UBL5, SEC14L1, SPTAN1, ITGB3BP, LPGAT1, GNAI2, CAPN12, XBP1, KIR3DL2, PFKL, GGA2, APOBEC3C, DYNC2I2, POFUT4, ITGB1BP1, HLA-DRB1, IL18R1, HNRNPR, CYLD, PRMT2, ANKRD44, WDR76, AKAP9, ATP5PB, MACROH2A1, TIMM8B, PRKAR1A, TXK, GZMK, PTGER4, GINS2, MAML2, RNF213, PECAM1, GADD45B, CD6, RIPOR2, PLAAT3, TGFBR3, NCAPG, OSBPL8, KIFC3, CA6, APOBEC3G, MLLT3, SOX4, ITGAL, NR3C1, CCM2, FKBP11, BST2, HLA-DQB1, FAAH2, HNRNPUL1, LCP2, NAA38, PKM, EIF2S2, ANK3, PDCD4, CKAP5, STAT4, MRPL51, SEC11A, AGK, TAGAP, BEX4, NAA16, MIS18BP1, SSBP2, LY6E, ATP5F1B, HVCN1, TNFAIP3, SKA2, ANAPC11, GATA3, CHMP7, PSMD2, NEDD8, HIGD1A, HSBP1, MYC, H1-4, SRM, HM13, DPP4, RAP1GAP2, KPNA2, CCNB2, DBI, FXYD2, FDPS, PLAAT4, H2AC8, SACK1D, DNAJB1, TTK, NCAPG2, TFDP2, FANCI, DDIT3, MRPS11, SLC25A5, IER5, RASA2, ADI1, PLA2G6, CD300A, CRIP1, LSP1, MBP, PRC1, GBP1, MYBL2, PARP15, NCF4, YES1, SOD2, NDUFB6, KMT2C, SNX5, NUSAP1, GYG1, CBX5, NASP, TCIRG1, NCKAP1L, ATXN1, ARL6IP1, IFI27L1, PIK3AP1, MRPL52, PPM1M, CCNI, NELL2, TIMELESS, SMC3, CEP55, CCDC88C, BCL2, ALYREF, UBE2C, SLC1A5, SNX9, RGS2, C1orf162, ITGB1, CYFIP2, PRDX3, TSPAN4, ZBP1, SLC38A2, CCL3L1, ARHGAP25, DTL, WDR74, H1-5, SH3BP5, PSMC4, SLC39A10, LAMTOR2, SH2D1A, HIRIP3, HSP90AB1, NFKB1, PYCARD, SERINC5, LPP, CRTAM, HSP90B1, EIF2S3, DDX11, SELL, PDE3B, CTNNBIP1, EOMES, SYNE2, GADD45G, RAC2, TUT7, MAD1L1, S1PR1, PIM2, FCER1G, TESC, H3C8, CSGALNACT1, LNPEP, TRAT1, CD7, MRPS16, TPI1, IRF7, FYN, TMEM106C, LUZP1, CEMIP2, SPC25, CYC1, UNC93B1, MELK, TRIP13, PRKCH, ABHD17A, PILRB, CBX3, RNF167, MRPL37, LGALS9, CLIC3, BLOC1S1, GRK6, GNG5, ATAD2, FCRL3, ARPC3, ATP8B4, TIFA, CD8B, USP1, PPA1, SAT1, CD69, CEP78, GSTK1, ANXA5, CDCA8, GTSE1, H1-2, KMT2A, PSMD9, ENO1, AP2S1, LSM4, ACTN4, CTLA4, PSMB10, MYADM, CD53, RNF125, ARHGAP11A, GTF2H5, SP110, TPR, MAFF, MCTP2, UTY, HNRNPAB, LPCAT1, SERTAD3, OGT, WAS, MSL3, PTPN22, FCRL6, R3HDM4, ANKRD11, RSRP1, GSPT1, CHEK1, NFKBIA, SATB1, NDUFB10, DGKA, JAKMIP1, SRRT, LPIN2, DLGAP5, HSD17B10, CXXC5, KIAA1328, VBP1, ZNRF1, TLE1, H2AC11, PTGDS, CENPW, CD3G, PDGFA, CLEC11A, BRCA1, CIAO2A, LPXN, VOPP1, COPA, GLUL, FCGR3A, RELB, CNN2, CEBPB, KIR2DL4, RAB8B, MTHFD1, FXYD7, DUSP4, ITGB7, DUSP2, SMC4, SRSF7, SMS, CBLB, SORL1, HNRNPF, RHOG, IL12RB2, GSTM2, PSMA5, MDH1, H2AZ2, CIB1, ERGIC1, FOSL2, WDR1, LIG1, C1orf21, NR1D1, EIF1AY, E2F1, EBP, DUSP16, CCNA2, WASHC3, NUF2, STK10, DOCK11, SHMT1, BRD2, MND1, TSPAN2, TAPBP, CD4, RNPEPL1, HELLS, C11orf21, H2AZ1, MAL, LSM3, CD81, MX1, KLRB1, DYNC1H1, ERH, HCST, HIF1A, ROMO1, IFI44L, CLDND1, DIAPH1, NPDC1, GAB3, PSMD1, MCTS1, CAST, EMB, TPM4, HLA-DPB1, BSG, TOP2A, IL2RB, ARF6, TGFBR2, ATP6V1D, SLF1, RRBP1, ACYP1, XCL2, CDCA7, NDUFS8, ATP2B4, ARID5B, DNAJB6, CD84, MKI67, SYTL3, ATP1B3, COA1, CHCHD10, PPIF, PRELID1, VSIR, WNK1, MYBL1, STK17A, ANXA1, DIAPH3, RFC2, PDE4B, ARAP2, AGTPBP1, SPINT2, ZNF331, PRKDC, PHF19, TLE4, TFDP1, CD320, NDFIP1, SLC7A5, NLRC5, AK2, PHPT1, NCAM1, PGS1, KLRC3, SUCLG1, FABP5, PSMA4, LASP1, KLRF1, TPGS2, ACTR2, PRR11, SET, ATP5IF1, NIBAN1, UBE2F, COX8A, M6PR, H3C2, ICOS, HLA-DPA1, TMEM258, MATK, PBXIP1, H1-3, ARHGAP10, FBL, MYL6B, PARP1, HADH, IFITM2, CDK9, RAB27A, BAZ1B, TROAP, TCF25, CKAP2L, HNRNPD, MACF1, MRPL27, KLRG1, SP140, TMX1, IL2RA, CD27, SOCS3, BTN3A2, ZNF600, PRSS23, CLU, KDSR, CD48, PSMB2, GGCT, BLTP1, ATRX, SFXN1, HLA-DRB5, ITM2A, TNFRSF18, ANTKMT, CD28, ERN1, ELOVL5, EIF4G3, GZMA, USP36, TCF19, CYTH1, SVIP, MLLT6, MLEC, YPEL5, CISD2, NOPCHAP1, TGIF1, KIF20B, CHD7, COX7B, APBA2, SYNGR2, GSTO1, TXNDC17, CCDC167, SBDS, GRAMD1A, AKAP13, PSMC5, IGF2R, TSLIG1, TTC38, NDUFB11, AREG, TNFSF8, F5, F2R, CENPA, CCT8, BATF, PAICS, ADD3, CDC42EP3, FLNA, H2AX, JAZF1, RILPL2, HLA-DQA2, ODC1, LRRFIP1, EZR, RNASET2, PAG1, IQGAP2, LAT, GGH, CD5, STING1, RAMP1, SPATS2L, LAIR1, NSD2, STAT1, MYH9, CAPZA1, CENPE, EIF4B, RPA3, IDH2, IFI16, BRCA2, GPR141, PLK4, LIMS1, LSM2, REEP5, OCIAD2, IER3, CDK6, PARP8, PIM3, ARPC2, TMEM50A, ISG20, PTPRE, PSMB6, SHCBP1, GCHFR, SLC44A1, SLC1A7, RCSD1, ITGAX, IFI35, GALM, EIF3L, CCSER2, EML4, NIN, ILK, KIFC1, HSH2D, PIP4K2A, BARD1, PRDM1, HSPD1, HTATSF1, HDAC1, TK1, APMAP, PLOD1, CD99, GET3, RAB1B, CMTM7, PDE6G, XAF1, PASK, DTHD1, E2F2, ITPRIP, DAPK2, TAPBPL, CSK, SUZ12, CHMP4B, MPST, NDUFB7, DSTN, FGR, MCM3, DYNLL1, SIT1, IGFBP4, PLAAT2, IQGAP1, CTSA, FES, PSMD14, AIF1, ITGAE, SNRPB, GSTP1, SH3YL1, SAMD3, PCSK7, DCXR, RHOB, SSRP1, JUN, OASL, FKBP2, NECAP2, GYPC, FCMR, SMG1, RGCC, CDC42SE1, CSRP1, SYT11, OSBPL5, IKZF2, FOSB, SPOCK2, ANXA4, TCF7, EIF3A, IL2RG, PATL2, UXT, FBXO5, JAK3, NUDT5, SERPINB6, SKA3, NT5C, GZMH, NCOR1, MYL12B, SCAF11, GOLGA4, CTSB, SUMO1, RALBP1, RAC1, ITGA4, PSMD13, CLEC2D, RNPC3, NCDN, UQCRQ, GABARAPL1, PTTG1, RUVBL2, SLC1A4, RAB5IF, HMGB2, CARHSP1, H3C3, CDKN2C, COA3, PTPN6, CARS1, SEPTIN7, DGKZ, PLEKHA1, TAOK3, RHOC, TUBB, H3C7, CLSTN3, NHERF1, ATP5MC3, RANBP1, CTBP2, SHMT2, H2AJ, HSP90AA1, NCAPH2, YWHAH, SUMO2, MICOS10, PIN1, SIRAL2, PGAM1, SLC25A3, HPRT1, FGL2, CORO1B, H2AC16, NFATC2, RER1, SNRPD3, NDUFS5, S1PR5, TIMP1, NDUFAB1, THEMIS, PTPN18, MYO1F, PIGN, FBXO32, RACGAP1, SASH3, XRCC5, CREM, SNRPC, SGO1, CD55

Column: JEM_20211777_TableS10.xlsx-PB_CD4_C09_vs_PF_CD4_C09-Unnamed_0
Caption: from blood CD4_C09, indicative of a high terminal-effector Th1 cell response in the PF (**Table S10**)  shows the DEGs of PBMC CD4_C09 versus PFMC CD4_C09  Click here for additional data file
Genes (12): IFNG, SELL, LGALS1, TLE1, CCL5, JUN, KLF6, CXCR6, FOS, DUSP1, WDR74, KLRB1
